Source: Rummagene, which extracts columns of genes from supplementary tables. Genes are given as human symbols even where the study used another organism, and not in the table's order.

Genes (31): EGFR, MDM4, IL6, IGFBP2, PTEN, PDGFRA, PRKN, ERRFI1, IDH1, NFKBIA, CDKN2C, QKI, LRP1B, CHD5, MYCN, CDK4, NF1, MGMT, RB1, BCL2L12, MDM2, PIK3R1, SOX2, CCNE1, CCND2, CDK6, TP53, AKT3, MET, PIK3CA, PTPRD
Column: v1.xml-TABLE_1-Gene

Paper: PMC3342695
